Gene lists read by software from the paper's tables and supplementary files (Rummagene). Names were converted to human gene symbols, whatever the organism studied; row order is not kept.

Genes (26): ABL1, ACTG2, ADCYAP1R1, ATG7, B2M, BCL3, C1QA, C8G, CD40, CD80, CDKN1A, CREB3L1, CXCL9, HLA-DQA1, HLA-DQA2, HLA-DQB1, HLA-F, IL23A, IL7R, IL9, LTBR, NCR1, NOD2, PTK2B, SYK, TRAF1
Column: cc9-3-e0431-s006.xlsx-SupFile4_2Lgenes-gene_name

Genes (17): BCL3, CCL3L3, CD244, CD80, CIITA, CXCL9, HLA-B, HLA-DQA1, HLA-DQA2, HLA-DQB1, IL17A, IL6ST, IL7R, IL9R, LILRA3, NCR1, TRAF1
Column: cc9-3-e0431-s004.xlsx-SupFile2_2Lgenes-gene_name

Genes (26): ABL1, AICDA, B2M, C1QA, C8G, CD40, CD80, CDKN1A, CREB3L1, CXCL13, CXCL9, HLA-DQA1, HLA-DQA2, HLA-DQB1, HLA-F, IL23A, IL32, IL7R, IL9, IRAK2, LOC102723996, LTBR, NOD2, SYK, TNFSF8, TRAF1
Column: cc9-3-e0431-s005.xlsx-SupFile3_1Lgenes-ensemblgene

Genes (25): ABL1, AICDA, B2M, C1QA, C8G, CD40, CD80, CDKN1A, CREB3L1, CXCL13, CXCL9, HLA-DQA1, HLA-DQA2, HLA-DQB1, HLA-F, IL23A, IL32, IL7R, IL9, IRAK2, LTBR, NOD2, SYK, TNFSF8, TRAF1
Column: cc9-3-e0431-s005.xlsx-SupFile3_1Lgenes-gene_name

Genes (38): CASP1, CCL13, CCL16, CCL22, CCL24, CCL26, CCL7, CCR1, CCR8, CD276, CD5, CD70, CD8B, CX3CL1, CXCL10, CXCL11, CXCL12, CXCL9, EDNRB, IFNA21, IFNB1, IL17B, IL20, IL21R, IL22RA1, IL22RA2, IL25, IL26, IL5, ITGA2B, ITGA6, KIR3DL2, KIR3DL3, KLRC2, PDGFB, PIK3AP1, TIGIT, VCAM1
Column: cc9-3-e0431-s007.xlsx-SupFile5_1Lgenes-gene_name

Genes (20): C4BPA, CASP1, CCL13, CD8B, CFHR2, CX3CL1, CXCL10, CXCL11, CXCL12, CXCL9, EDNRB, IFNA21, IFNB1, IL5, ITGA2B, ITGA6, PDGFB, PIK3AP1, THY1, VCAM1
Column: cc9-3-e0431-s008.xlsx-SupFile6_2Lgenes-ensemblgene; cc9-3-e0431-s008.xlsx-SupFile6_2Lgenes-gene_name

Paper: PMC8208445
